Gene lists read by software from the paper's tables and supplementary files (Rummagene). Names were converted to human gene symbols, whatever the organism studied; row order is not kept.

Genes (30): ABCB10 ABI3BP ADAM18 ARHGAP25 BPI C1QTNF7 CD109 CD2AP CHORDC1 COL4A4 COP1 DSG2 FAM135B GALNT13 HNF1B KITLG KRT18 LRFN5 MAN2A1 MANBA MANEA NCKAP5 PARVB PPIL4 PTH2R SGCZ SMCO2 TEK TM4SF18 VPS13C
Column: aaz5216_Data_file_S1.xlsx-Data_file_S1-Unnamed_17
Caption: aaz5216_Data_file_S1.xlsx

Paper: PMC7314551
